Paper: PMC8405900
Source: Rummagene, which extracts columns of genes from supplementary tables. Genes are given as human symbols even where the study used another organism, and not in the table's order.

Column: main.nxml--Humans
Caption: summarize the different fusion and fission proteins and their reported functions to date in **Table 1**  Functions and mechanisms of mitochondrial fusion and fission modulator proteinsMFN1/2OPA1–MSTO1GDAP1ROMO1mitoPLDPA-PLA1CLDMN1L/ DRP1hFIS1MFFDNM2MIEF2MIEF1MARCH5/MITOLMTFP1/MTP18INF2SLC25A46
Genes (12): DDHD1, MSTO1, MFF, PLD6, GDAP1, ROMO1, DNM2, OPA1, MIEF2, SLC25A46, MIEF1, INF2
